Paper: PMC7372841
Source: Rummagene, which extracts columns of genes from supplementary tables. Genes are given as human symbols even where the study used another organism, and not in the table's order.

Column: 12902_2020_593_MOESM3_ESM.xlsx-g1_vs_g2_diff_lncRNA_target_dif-Unnamed_22
Caption: lncRNAs, we assessed the differentially expressed genes (DEGs) in the same HUVEC samples. Of 28,4**3**  Additional file 3: Table S3. Expression correlations of 715 lncRNA-mRNAs trans-regulatory pairs
Genes (190): CDT1 AK9 PIF1 PRC1 SLC24A4 LAMP3 RAB11A VSIG1 ZNF454 KCNE4 NEK2 DMBX1 CCBE1 ARHGEF39 MAGT1 TPX2 AUNIP GALNT4 DMC1 DRAXIN CD24 SLC26A8 ABHD2 GCNA CDH15 SEC14L4 CORO7 GLB1L2 SGO1 LOC730098 WNT7B OPRD1 RIN1 CD59 ATP1A2 SCN11A UGDH BOLA3 DNAJC10 ZNF273 KREMEN1 NAV2 ZNF154 PLAC8 BIRC5 ABAT UGGT1 PARD6G ESCO2 TTLL7 HJURP TNFRSF13C STRIP2 CFLAR PLGRKT TTLL9 E2F2 RINL BLM DNAAF3 STRC P2RX7 BICDL1 LRRD1 PCDH9 NUDT22 RASGRP3 CENPK ZNF726 CRPPA SPC24 NUCB2 DBF4B AVIL LANCL3 NWD1 GRTP1 ROBO4 SLC26A4 RADX DHODH WDR62 IHO1 SLC44A4 PIPOX CACNG8 LIPG LUZP2 CD96 TXNIP FBXO43 PIK3R3 CLSPN MROH7 ZSWIM1 SPTB CRELD2 RASSF4 CALCRL FAAP20 ITGB8 TIPE3 PNPO SNX22 TONSL ORC6 MRPL49 SMTN DNAJC22 MAST1 SCUBE1 GALNT15 OR5B21 EBPL XIAP CD82 PLEKHD1 CNDP2 ADA2 CHAF1B ALDH1L1 HERPUD1 NEDD9 VASH2 CDH3 JAK3 MVD TM7SF2 UNC79 ACTA2 RRM2 TRPV3 CPA4 MLXIPL SPIB GINS4 HELLS LBHD1 TLR3 DNAH2 PPIB ZNF492 SHISA4 MUC20 SKA1 WDR76 HIF3A MPP4 KIF18B PRAM1 XRCC3 PIWIL2 IGSF11 TNFSF15 N4BP2L1 CNDP1 SP4 ACAA2 ZBTB3 TIPE1 SLC2A5 YIPF6 INSIG1 ANKRD62 PYCR3 LRP2BP CENPM SKA2 DAPK1 TCF7 GNAL MYOM3 PLCXD1 MPC1 SLC48A1 BCAM MYH7B STMN3 CCDC158 ZNF724 TNNT2 ELOVL6 UNC13D CCPG1 PYGM ZSCAN18 DOC2A DACT3 CES4A NOTCH4

Column: 12902_2020_593_MOESM3_ESM.xlsx-g1_vs_g2_diff_lncRNA_target_dif-Unnamed_23
Caption: lncRNAs, we assessed the differentially expressed genes (DEGs) in the same HUVEC samples. Of 28,4**3**  Additional file 3: Table S3. Expression correlations of 715 lncRNA-mRNAs trans-regulatory pairs
Genes (191): CDH3 ZSWIM1 UNC13D CRPPA PIK3R3 CPA4 PLAC8 STRC MVD VSIG1 UGDH CD24 ARHGEF39 HERPUD1 LAMP3 MYH7B ZNF492 TPX2 LIPG LRRD1 TTLL7 CES4A ZBTB3 PLEKHD1 PYCR3 CFLAR SLC48A1 TM7SF2 MLXIPL IHO1 LANCL3 MPP4 EBPL ESCO2 MAGT1 NEDD9 SLC2A5 GALNT15 RADX MYOM3 ZNF726 VASH2 FBXO43 DOC2A SLC26A4 PCDH9 CNDP1 PIF1 KCNE4 ROBO4 NWD1 STMN3 KREMEN1 TTLL9 PARD6G OPRD1 JAK3 TONSL ACAA2 KIF18B PIPOX ALDH1L1 CCPG1 DNAJC10 CRELD2 SLC24A4 NUDT22 CDH15 C8orf44-SGK3 SGO1 RASSF4 SPIB SHISA4 ZNF273 CNDP2 TRPV3 DHODH SCUBE1 CCDC158 ABAT FAAP20 NOTCH4 SP4 SPC24 TIPE3 ZNF454 GRTP1 OR5B21 BLM SEC14L4 PRAM1 CALCRL TIPE1 CD59 CLSPN HJURP PLCXD1 DNAH2 AVIL RAB11A DRAXIN ANKRD62 ZNF154 BIRC5 MROH7 INSIG1 SCN11A LRP2BP PPIB MRPL49 DAPK1 PYGM BOLA3 GLB1L2 CD82 UGGT1 PIWIL2 ELOVL6 CENPK RRM2 DMC1 SLC44A4 XIAP ADA2 DNAAF3 SPTB CDT1 MUC20 WDR76 SKA1 SLC26A8 NUCB2 CD96 STRIP2 RINL E2F2 ZNF724 ZSCAN18 IGSF11 PRC1 DMBX1 TXNIP ORC6 P2RX7 RIN1 YIPF6 PLGRKT TLR3 GNAL DACT3 SNX22 DBF4B ABHD2 CORO7 TCF7 ACTA2 LUZP2 AUNIP NAV2 N4BP2L1 CCBE1 GINS4 NEK2 TNFRSF13C ORAI1 MAST1 CACNG8 GCNA HELLS CENPM SMTN CHAF1B WDR62 ITGB8 GALNT4 TNNT2 RASGRP3 UNC79 WNT7B BCAM HIF3A XRCC3 DNAJC22 PNPO TNFSF15 LBHD1 AK9 MPC1 BICDL1 ATP1A2 SKA2

Column: 12902_2020_593_MOESM3_ESM.xlsx-r0_6_cis-Unnamed_22; 12902_2020_593_MOESM3_ESM.xlsx-r0_6_cis-Unnamed_23
Caption: lncRNAs, we assessed the differentially expressed genes (DEGs) in the same HUVEC samples. Of 28,4**3**  Additional file 3: Table S3. Expression correlations of 715 lncRNA-mRNAs trans-regulatory pairs
Genes (20): PLGRKT TPX2 OR5B21 MVD BOLA3 TXNIP HELLS NAV2 CENPM TM7SF2 SHISA4 PRC1 STMN3 INSIG1 DAPK1 DNAAF3 HERPUD1 MPC1 MUC20 CFLAR

Column: 12902_2020_593_MOESM3_ESM.xlsx-r0_6_trans-Unnamed_22
Caption: lncRNAs, we assessed the differentially expressed genes (DEGs) in the same HUVEC samples. Of 28,4**3**  Additional file 3: Table S3. Expression correlations of 715 lncRNA-mRNAs trans-regulatory pairs
Genes (162): RADX RINL MYOM3 INSIG1 ZBTB3 CFLAR SMTN TNNT2 PLCXD1 SPTB KIF18B STRIP2 BOLA3 DHODH GINS4 SLC24A4 XRCC3 EBPL XIAP ELOVL6 PLEKHD1 CCBE1 CACNG8 PIWIL2 CD82 LRRD1 CORO7 TTLL7 UNC79 AUNIP MAGT1 SLC44A4 DMBX1 GRTP1 WNT7B ZNF726 BCAM ITGB8 PIF1 MRPL49 ARHGEF39 BICDL1 LUZP2 TTLL9 NWD1 GNAL PCDH9 LBHD1 FBXO43 PNPO DNAJC22 BLM TIPE1 CHAF1B ACAA2 OPRD1 SGO1 ADA2 RAB11A UGDH PYGM NEDD9 GLB1L2 ZSCAN18 TLR3 MYH7B NUDT22 SP4 LAMP3 MROH7 SNX22 NUCB2 AK9 TNFRSF13C ZNF273 FAAP20 WDR62 VASH2 DMC1 ZNF454 BIRC5 SLC2A5 CD96 ALDH1L1 PARD6G GALNT4 PPIB SCN11A KCNE4 SKA2 SPC24 IHO1 CNDP1 PYCR3 DRAXIN STRC UNC13D KREMEN1 NEK2 MLXIPL DNAJC10 E2F2 RRM2 N4BP2L1 TONSL CCDC158 ACTA2 ZNF724 RASSF4 LIPG ESCO2 SKA1 ANKRD62 CRELD2 HJURP CNDP2 PIPOX ZSWIM1 NAV2 SLC26A4 RASGRP3 CALCRL CLSPN GALNT15 UGGT1 DBF4B AVIL SPIB YIPF6 MAST1 CES4A MPP4 SCUBE1 PIK3R3 CENPK JAK3 PLAC8 IGSF11 ATP1A2 TCF7 SLC48A1 CCPG1 CDH15 TRPV3 DOC2A ORC6 WDR76 ROBO4 SLC26A8 DACT3 LANCL3 CRPPA CDT1 TNFSF15 HIF3A ABAT P2RX7 GCNA LRP2BP VSIG1 SEC14L4 ZNF492

Column: 12902_2020_593_MOESM3_ESM.xlsx-r0_6_trans-Unnamed_23
Caption: lncRNAs, we assessed the differentially expressed genes (DEGs) in the same HUVEC samples. Of 28,4**3**  Additional file 3: Table S3. Expression correlations of 715 lncRNA-mRNAs trans-regulatory pairs
Genes (164): GINS4 CENPK CALCRL ROBO4 DOC2A ZNF724 ZNF454 SEC14L4 RINL BIRC5 RRM2 SPTB MLXIPL UGDH CRPPA CNDP1 TNFSF15 CCPG1 ATP1A2 SLC26A4 GCNA WNT7B ACAA2 SLC48A1 P2RX7 PIF1 PARD6G MRPL49 GALNT4 DNAJC22 SLC26A8 SP4 NWD1 RASGRP3 IGSF11 UNC79 ZSWIM1 ZNF492 HJURP SPIB UGGT1 NEDD9 PIPOX C8orf44-SGK3 CFLAR TLR3 ZBTB3 OPRD1 CHAF1B AK9 LRP2BP CD82 DMBX1 STRIP2 DRAXIN CLSPN ADA2 PLAC8 DHODH N4BP2L1 XRCC3 KCNE4 GRTP1 VASH2 MYOM3 STRC EBPL ZNF726 SCUBE1 MROH7 BICDL1 NAV2 CCDC158 CNDP2 ANKRD62 IHO1 SPC24 CDT1 SLC44A4 AVIL ORC6 DMC1 ESCO2 ITGB8 AUNIP SNX22 LIPG MAST1 TONSL DBF4B SLC2A5 DACT3 TTLL7 LAMP3 XIAP PLEKHD1 UNC13D NUCB2 BOLA3 MPP4 WDR62 CORO7 BCAM INSIG1 PIWIL2 PPIB RASSF4 ACTA2 ZSCAN18 SKA1 NUDT22 TCF7 ABAT ORAI1 SGO1 YIPF6 SLC24A4 BLM CES4A RADX LRRD1 ZNF273 LANCL3 CACNG8 PNPO CD96 DNAJC10 GNAL CDH15 SMTN FAAP20 TNNT2 WDR76 TIPE1 LUZP2 TRPV3 KREMEN1 PCDH9 MAGT1 ALDH1L1 MYH7B LBHD1 PLCXD1 JAK3 PYCR3 TNFRSF13C CCBE1 SKA2 KIF18B ELOVL6 PIK3R3 CRELD2 GLB1L2 RAB11A TTLL9 GALNT15 FBXO43 VSIG1 HIF3A SCN11A NEK2 ARHGEF39 PYGM E2F2
